Paper: PMC7866430
Source: Rummagene, which extracts columns of genes from supplementary tables. Genes are given as human symbols even where the study used another organism, and not in the table's order.

Column: 12967_2021_Article_2725.nxml--Gene; 12967_2021_Article_2725.nxml--GENE
Caption: decided to conduct a subgroup analysis by gender. The results are reported in Table **4**  Associations of circadian pathway genes with susceptibility to melanoma under the additive model of inheritance. Stratification by gender and by ageORAANATCLOCKNPAS2PER1PER2RORATIMELESSAge
Genes (7): AANAT, CLOCK, NPAS2, PER1, PER2, RORA, TIMELESS

Column: 12967_2021_2725_MOESM1_ESM.docx-0-Unnamed_0
Caption: A total of **1**  Additional file 1: Table S1. Hardy-Weinberg equilibrium (HWE) test and detailed statistical power for each SNP analysis. Table S2. Benjamini-Hochberg adjusted p-values for each SNP analysis. Table S3. Associations of circadian pathway genes with prognosis of 629 melanoma patients under the additive model of inheritance
Genes (6): AANAT, CLOCK, NPAS2, PER1, PER2, RORA
